Gene lists read by software from the paper's tables and supplementary files (Rummagene). Names were converted to human gene symbols, whatever the organism studied; row order is not kept.

Genes (29): ADAM17 ANGPTL4 ANXA8 ARHGAP23 ARPC2 CEBPB DRAP1 DUSP14 EGFR FSCN1 GPR87 GSDMC HCAR2 IL1A ITGA3 KRT6A LDHA MEAK7 PANX1 PGAM1 PLXNA1 PTHLH PTPN1 RND3 S100A2 SLC16A3 TPD52L2 ULBP2 ZBED2
Column: 40170_2022_298_MOESM3_ESM.xlsx-Sheet1-Unnamed_0
Caption: in the PDAC patient sample cohort (204 samples), 88 are classified as classical and **1**  Additional file 3

Genes (20): AHNAK2 AIM2 CALHM6 CAV1 CKS2 FERMT1 GPM6B HK2 HMMR KRT14 LOX NT5E PAPPA PHLDA1 PMAIP1 S100A2 SLC16A1 SLC2A3 SLC5A3 TWIST1
Column: 40170_2022_298_MOESM3_ESM.xlsx-Sheet1-Unnamed_2
Caption: in the PDAC patient sample cohort (204 samples), 88 are classified as classical and **1**  Additional file 3

Paper: PMC9737747
